Paper: PMC13808071
Source: Rummagene, which extracts columns of genes from supplementary tables. Genes are given as human symbols even where the study used another organism, and not in the table's order.

Column: v1.xml-Table_4-Permissiveness_Factor
Genes (12): CDKN2C, NPC1, CDC42, LIPG, IFITM3, CAD, CD46, GLUD1, SLC10A1, SCARF2, MOV10, EGFR
